Paper: PMC7473168
Gene lists read by software from the paper's tables and supplementary files (Rummagene). Names were converted to human gene symbols, whatever the organism studied; row order is not kept.

Column: ZEPT_11_1785994.nxml--Gene_Symbol
Caption: SUGP2 in several tissues, as well as for TMEM161A and SLC25A42 in single tissues (**Table 5**)  Expression QTLs from the Genome-Tissue Expression (GTEx) projectPSORS1C1PSORS1C2XXbac-BPG181B23.7POU5F1E2F8SUGP2TMEM161ASLC25A42
Genes (7): E2F8, POU5F1, PSORS1C1, PSORS1C2, SLC25A42, SUGP2, TMEM161A
